Gene lists read by software from the paper's tables and supplementary files (Rummagene). Names were converted to human gene symbols, whatever the organism studied; row order is not kept.

Genes (16): CCL11 CCL2 CCL3 CCL4 CCL5 CXCL10 CXCL8 IL10 IL13 IL17A IL4 IL5 IL6 IL6R IL9 VEGFA
Column: 0074-0276-mioc-113-6-e170542.nxml--Unnamed_0
Caption: and GM-CSF than females. No significant differences were observed between female and male controls (**Table II**)  Serum chemokines, cytokines and growth factors early after Zika virus (ZIKV) infection (Dl to D5) in adult females and malesAnalytesCXCL8CCL11CCL3CCL4CCL2CCL5CXCL10IL-1βIL-6TNF-αIL-12IFN-γIL-17IL-1RaIL-4IL-5IL-9IL-10IL-13FGF-basicPDGFVEGFG-CSFGM-CSF

Paper: PMC5961926
